Paper: PMC9582331
Source: Rummagene, which extracts columns of genes from supplementary tables. Genes are given as human symbols even where the study used another organism, and not in the table's order.

Column: Table1.XLSX-Sheet1-Supplementary_Table_2_Designed_Primer_Sequence
Caption: Click here for additional data file
Genes (19): CCNA2, CCNB1, CCNB2, CDK1, CDK2, CDKN1A, CEACAM1, FCGR1A, FTH1, HMOX1, IGF2, IGF2BP2, KEAP1, MITF, NQO1, SLC45A2, SQSTM1, TXNIP, TYR
